Paper: PMC7131892 (part 5 of 222)
Gene lists read by software from the paper's tables and supplementary files (Rummagene). Names were converted to human gene symbols, whatever the organism studied; row order is not kept.

Column: NIHMS1554664-supplement-Sup_DataSet_5.xlsx-GO_ADHD-Unnamed_112
Caption: top of the list by performing an incremental enrichment analysis (Methods, see Supplementary Data 4–**5**)  Supplementary Data 5 Gene ontologies of brain disorder risk genes based on cMAGMA
Genes (38): ASTN1, ATP6V1E2, ATR, BDNF, C3, CAMK2D, CDK5, CDKN2D, EPB41L5, FIS1, FLOT2, FOXL2NB, GABPA, GPR149, HAPLN4, HSPE1, INHBA, ITPR1, KTN1, LAMP1, LEP, MAPKAP1, MYCN, MYOCD, NSL1, PCDHGB2, PHF21A, PJA2, PMAIP1, RBM24, RCE1, RHOQ, RPL23, RSAD2, SPRY2, TUBG1, UPP1, ZNF217

Column: NIHMS1554664-supplement-Sup_DataSet_5.xlsx-GO_ADHD-Unnamed_113
Caption: top of the list by performing an incremental enrichment analysis (Methods, see Supplementary Data 4–**5**)  Supplementary Data 5 Gene ontologies of brain disorder risk genes based on cMAGMA
Genes (37): ATL2, ATPAF2, BECN1, CA8, CACNA1C, CCDC40, CCM2, CENPF, CHMP4A, COL14A1, DLGAP5, EFEMP1, EPS8L2, ETS1, GATA4, KCNA5, KLF10, PCDHGB4, PCSK2, PRKD1, PTCH1, PTK2B, RAMP3, RAN, RPS12, SFN, SLC30A5, SLC39A3, SLITRK5, SRPK2, SUMO1, TAX1BP3, TGOLN2, UCN3, VCPIP1, ZBED3, ZYG11A

Column: NIHMS1554664-supplement-Sup_DataSet_5.xlsx-GO_ADHD-Unnamed_114
Caption: top of the list by performing an incremental enrichment analysis (Methods, see Supplementary Data 4–**5**)  Supplementary Data 5 Gene ontologies of brain disorder risk genes based on cMAGMA
Genes (36): ABCA12, ADSS1, AGRN, AMIGO1, ANK3, ANP32B, ATAD5, BATF, BCL2L12, CD28, DAB2, EEFSEC, EGFR, EIF3F, FN1, GNA13, HBS1L, HOXB2, HTR1F, KRAS, LATS1, MRPL23, MYOD1, NFE2L2, PCDHGB7, RHOT1, RNASEL, SKIL, SLC18A3, SOD1, STAG1, TBR1, TEX14, TRIM24, TRIM71, TSC1

Column: NIHMS1554664-supplement-Sup_DataSet_5.xlsx-GO_ADHD-Unnamed_115
Caption: top of the list by performing an incremental enrichment analysis (Methods, see Supplementary Data 4–**5**)  Supplementary Data 5 Gene ontologies of brain disorder risk genes based on cMAGMA
Genes (35): AKT1, ARL1, AVPR1A, CDK7, CDKN2C, CHAC1, DDX54, DMBT1, DYNC2I1, EGFR, EPHA4, ERBB4, ERG, HIC1, HTR1D, IST1, KIF14, NEDD8, NR5A1, NRGN, NUPR2, OPTC, PCDHGB1, PRPF8, PSME3, PTPRO, QKI, RAB1A, RAB25, RNF208, SKIL, SLC39A4, TFAP2A, WNT6, YOD1

Column: NIHMS1554664-supplement-Sup_DataSet_5.xlsx-GO_ADHD-Unnamed_116
Caption: top of the list by performing an incremental enrichment analysis (Methods, see Supplementary Data 4–**5**)  Supplementary Data 5 Gene ontologies of brain disorder risk genes based on cMAGMA
Genes (35): APTX, BCL10, BMERB1, CAPN12, CNNM2, CPLANE2, CREB3L1, CRH, DMRT1, F2, FCHO2, GABRA2, GAS2L1, GRM8, ID2, IFT22, ITGAV, ITGB1BP1, ITPR2, MOB2, MRPL2, MYO7A, PCDHGA3, PIDD1, PKN1, PRELP, RASL11A, RNF19B, RPA1, RSRC1, SPCS3, TRIM28, TRIM59, VHL, WNT7B

Column: NIHMS1554664-supplement-Sup_DataSet_5.xlsx-GO_ADHD-Unnamed_117
Caption: top of the list by performing an incremental enrichment analysis (Methods, see Supplementary Data 4–**5**)  Supplementary Data 5 Gene ontologies of brain disorder risk genes based on cMAGMA
Genes (35): AANAT, AGAP3, AGO2, ANKRD17, BTBD18, BTBD8, CHRM4, CKS2, CLK2, COL27A1, DLX2, DMRT1, DRD2, F3, FES, FOXH1, GRB2, GRID2, HCLS1, ILDR2, LRRK2, MRPS30, MYO1B, NAPG, NECAP2, PCDHA3, POU2F3, RSPO2, SCARB2, SENP5, SEPTIN7, STRA6, TRAF3, TRAPPC9, USP18

Column: NIHMS1554664-supplement-Sup_DataSet_5.xlsx-GO_ADHD-Unnamed_118
Caption: top of the list by performing an incremental enrichment analysis (Methods, see Supplementary Data 4–**5**)  Supplementary Data 5 Gene ontologies of brain disorder risk genes based on cMAGMA
Genes (33): ACSL3, AKR1C3, ARL4A, ARNT, BDNF, CAMK1D, CDC73, CEP63, CTNNB1, DOHH, F2R, FASLG, IKZF3, JPH2, KRAS, MFAP5, MIMS2, MRPS27, MYO5C, NEK6, NFIB, OR56A1, PCDHGA9, PCNA, PIK3C2G, PIK3R4, SEC24B, SMAD6, SOS1, SPOCK1, STEAP2, UBE2G1, USP7

Column: NIHMS1554664-supplement-Sup_DataSet_5.xlsx-GO_ADHD-Unnamed_119
Caption: top of the list by performing an incremental enrichment analysis (Methods, see Supplementary Data 4–**5**)  Supplementary Data 5 Gene ontologies of brain disorder risk genes based on cMAGMA
Genes (34): ANGPTL8, AP2A1, BTBD3, CARF, CCNH, CHRM2, CNOT10, COL2A1, COL5A2, CX3CR1, DIPK2A, FOXN4, HOMER1, ITPR1, KIF1C, MYO1E, NASP, NFIA, NOTCH1, PCDHGB3, PCK1, PGF, PIK3R4, PLCG1, PRKD1, RRAS2, TARBP2, TARS1, TCIM, TNP1, TRRAP, TUBA1B, UBAP2L, VAX2

Column: NIHMS1554664-supplement-Sup_DataSet_5.xlsx-GO_ADHD-Unnamed_120
Caption: top of the list by performing an incremental enrichment analysis (Methods, see Supplementary Data 4–**5**)  Supplementary Data 5 Gene ontologies of brain disorder risk genes based on cMAGMA
Genes (33): ARL8B, ATP6V1B1, CACNA1C, CCN2, CCNA1, COL15A1, CSF1R, DNAAF11, DSG1, EFNA5, ENTPD7, F12, FARP1, HIKESHI, ITGB7, ITPKB, JDP2, LDLRAP1, LRIG3, MAP3K5, MED1, MFSD2A, NRIP1, OR5T1, PCDHGA4, PIWIL1, PTTG1IP, RAB38, RARS1, RB1, REL, SYT11, TGFB3

Column: NIHMS1554664-supplement-Sup_DataSet_5.xlsx-GO_ADHD-Unnamed_121
Caption: top of the list by performing an incremental enrichment analysis (Methods, see Supplementary Data 4–**5**)  Supplementary Data 5 Gene ontologies of brain disorder risk genes based on cMAGMA
Genes (33): ANK3, BAHD1, CAPN14, CCT7, CD3G, CHEK2, COL3A1, COL6A6, CPEB4, CST11, ESR2, ESRRB, FSHB, GALP, GNAT2, GPR3, HEYL, INPP5B, KIF1A, LGR5, MEN1, PLAG1, PRRX1, RAB22A, SOX9, SPART, SS18L1, THRB, UTRN, VPS37B, VPS54, WDR35, ZFP36L1

Column: NIHMS1554664-supplement-Sup_DataSet_5.xlsx-GO_ADHD-Unnamed_122
Caption: top of the list by performing an incremental enrichment analysis (Methods, see Supplementary Data 4–**5**)  Supplementary Data 5 Gene ontologies of brain disorder risk genes based on cMAGMA
Genes (32): AKAP6, ARF3, ARL6IP4, ASAP1, ATG7, BTBD2, CCNB1, CEP120, COL28A1, DLG5, GALR2, HDAC1, IRS2, JDP2, KMT5A, MAP1S, MDM2, NCOA2, NR1D1, NUP43, PCK1, PML, POU3F2, PTPRQ, SACK1C, TBX20, TRIM67, TSHB, USP17L2, VPS11, XRN1, ZC3H8

Column: NIHMS1554664-supplement-Sup_DataSet_5.xlsx-GO_ADHD-Unnamed_123
Caption: top of the list by performing an incremental enrichment analysis (Methods, see Supplementary Data 4–**5**)  Supplementary Data 5 Gene ontologies of brain disorder risk genes based on cMAGMA
Genes (32): AP2M1, ARL13B, BCAS3, CDC73, COG3, DRD3, DUOX2, EIF4E, FURIN, GRIA1, IRGC, KIF3A, LYAR, MASTL, MUC5AC, NEUROD6, NGF, OR56A4, PDCD6, PIP5K1C, RERG, ROBO2, RPL24, RPS27L, SF3A3, SIX1, SLF1, SZT2, TCF12, TRIM32, TSKS, WLS

Column: NIHMS1554664-supplement-Sup_DataSet_5.xlsx-GO_ADHD-Unnamed_124
Caption: top of the list by performing an incremental enrichment analysis (Methods, see Supplementary Data 4–**5**)  Supplementary Data 5 Gene ontologies of brain disorder risk genes based on cMAGMA
Genes (31): ANXA1, APAF1, BECN1, CARD18, CCR3, CFHR4, EIF4ENIF1, FXR1, FZD5, GNL2, HNF4G, MAP1B, MAP2K2, MAPT, MOCS1, MTOR, MUC1, NCAPG2, NCOA2, NPC1, NTRK3, PRR5, PTPN22, ROBO1, SAV1, SORCS3, STXBP1, TEX14, TMEM178A, TP53, ZBTB17

Column: NIHMS1554664-supplement-Sup_DataSet_5.xlsx-GO_ADHD-Unnamed_125
Caption: top of the list by performing an incremental enrichment analysis (Methods, see Supplementary Data 4–**5**)  Supplementary Data 5 Gene ontologies of brain disorder risk genes based on cMAGMA
Genes (31): ACTR10, AGAP2, APC, CLU, CMKLR2, CTLA4, CTSO, DCC, DPM2, EMX2, ENTPD5, GJA1, HHEX, IFITM3, KLF2, LRFN2, MFAP2, MYO6, NCBP2, NOTCH1, ORC3, PRKN, RAB17, RAD21, SEPTIN7, SOD1, SREBF2, TIMM17A, TRAP1, ZFHX3, ZNF750

Column: NIHMS1554664-supplement-Sup_DataSet_5.xlsx-GO_ADHD-Unnamed_126
Caption: top of the list by performing an incremental enrichment analysis (Methods, see Supplementary Data 4–**5**)  Supplementary Data 5 Gene ontologies of brain disorder risk genes based on cMAGMA
Genes (30): AP3B1, BMPR2, C15orf62, CAPNS2, CBX4, CDK4, CFHR5, CIT, CLRN1, DCLK2, DERL1, DNAAF1, DTX1, ECE1, FCN3, HNRNPK, MRPL3, MYOCD, NPTN, OSR1, PIN1, POLR1B, PPP1CC, PTH, PTK2B, RAC1, RNF6, SLC30A6, TFDP1, ZP3

Column: NIHMS1554664-supplement-Sup_DataSet_5.xlsx-GO_ADHD-Unnamed_127
Caption: top of the list by performing an incremental enrichment analysis (Methods, see Supplementary Data 4–**5**)  Supplementary Data 5 Gene ontologies of brain disorder risk genes based on cMAGMA
Genes (30): ACVR1B, ADSL, APTX, ATF4, C5AR2, CACNA2D1, CDH2, DGKI, FGF18, GIPC1, GNAI1, MAPT, MC2R, MERTK, MYH8, NECTIN4, NUCLEOLIN, OSTN, OTX2, RELN, RRAS, SLC18A2, SMAD4, SPRED2, SYF2, TANK, TNFSF10, TP53, TUBB2A, WDPCP

Column: NIHMS1554664-supplement-Sup_DataSet_5.xlsx-GO_ADHD-Unnamed_128
Caption: top of the list by performing an incremental enrichment analysis (Methods, see Supplementary Data 4–**5**)  Supplementary Data 5 Gene ontologies of brain disorder risk genes based on cMAGMA
Genes (29): ACVR1C, AP1G1, BRD4, CDK2, CEBPG, CLSTN2, DERL1, DGCR8, DOCK4, HTT, LRIG1, MDM2, MDM4, MYH10, NAA35, NF1, NODAL, PDE2A, PROX1, RHOJ, RPL11, RPS15, SALL2, SMAD4, SRSF10, THY1, TUBB2B, XPR1, ZDHHC16

Column: NIHMS1554664-supplement-Sup_DataSet_5.xlsx-GO_ADHD-Unnamed_129
Caption: top of the list by performing an incremental enrichment analysis (Methods, see Supplementary Data 4–**5**)  Supplementary Data 5 Gene ontologies of brain disorder risk genes based on cMAGMA
Genes (29): ADCY4, ARC, ARID1A, ATP1B1, CCNA2, CD3D, CHD7, CNOT7, DMTN, GRM3, IGFBP5, INPP5F, ISCA1, JPH3, KAZN, KIT, MMP14, MYH11, POU2F1, RAB30, RERE, RHOT1, RIPK1, RPS27A, SEMG2, TUBA1B, USP37, YWHAH, ZSCAN21

Column: NIHMS1554664-supplement-Sup_DataSet_5.xlsx-GO_ADHD-Unnamed_130
Caption: top of the list by performing an incremental enrichment analysis (Methods, see Supplementary Data 4–**5**)  Supplementary Data 5 Gene ontologies of brain disorder risk genes based on cMAGMA
Genes (29): APOA1, ARRB1, ATF4, BMPR2, CCNB2, CDK5R2, CGA, CKS2, CXCL14, E2F4, EPB41, GATAD2B, GPNMB, GRK5, HSPD1, KCNA5, MAML3, MUC5AC, MYO18B, PASK, PBX3, RAB1A, RAB5A, RAB8A, RAP1B, RNF114, RORC, SIM2, UBASH3B

Column: NIHMS1554664-supplement-Sup_DataSet_5.xlsx-GO_ADHD-Unnamed_131
Caption: top of the list by performing an incremental enrichment analysis (Methods, see Supplementary Data 4–**5**)  Supplementary Data 5 Gene ontologies of brain disorder risk genes based on cMAGMA
Genes (29): ARHGEF16, ARL3, BLOC1S1, CPM, DARS1, FANCC, GABRB2, GRIA1, GTF2E2, ID4, IGF2BP1, KLF4, LMBRD1, MIF, MYOD1, NCKIPSD, PARD6B, PIRT, POLR3A, RBPJ, RFX5, S1PR3, SATB2, SELENON, SEMG1, SMAD6, SNCA, TNIP1, TUBA4A

Column: NIHMS1554664-supplement-Sup_DataSet_5.xlsx-GO_ADHD-Unnamed_132
Caption: top of the list by performing an incremental enrichment analysis (Methods, see Supplementary Data 4–**5**)  Supplementary Data 5 Gene ontologies of brain disorder risk genes based on cMAGMA
Genes (29): ANK2, ATOH1, BECN1, CREB3L4, DBT, DMTN, DYNC1LI2, EGFR, FOXA1, FOXI1, GNAI1, GNAT3, IL1B, KALRN, LATS1, MDM2, MYC, NOTCH1, PDPN, PI4KA, PRKDC, RHOF, SFTPC, SLC24A2, TGFB3, TIA1, TOPORS, USP17L2, VAX1

Column: NIHMS1554664-supplement-Sup_DataSet_5.xlsx-GO_ADHD-Unnamed_133
Caption: top of the list by performing an incremental enrichment analysis (Methods, see Supplementary Data 4–**5**)  Supplementary Data 5 Gene ontologies of brain disorder risk genes based on cMAGMA
Genes (28): AANAT, ABI2, C3, CHMP7, CHRNB2, CORT, FARSB, FCER1G, GATAD2B, GNAZ, GNG12, HMGA2, HOXB8, IL7R, INS, MCU, MYO1G, ONECUT1, PIK3R1, PIN1, PLEKHM1, RAB20, SERPINB13, SERPINE2, TMEM14B, TRAF3, VANGL2, ZEB1

Column: NIHMS1554664-supplement-Sup_DataSet_5.xlsx-GO_ADHD-Unnamed_134
Caption: top of the list by performing an incremental enrichment analysis (Methods, see Supplementary Data 4–**5**)  Supplementary Data 5 Gene ontologies of brain disorder risk genes based on cMAGMA
Genes (27): CCT6A, CNTF, CXCL13, DDX42, FOXO1, GABARAPL1, GH1, GNAI1, HOXB5, HOXD4, ISCU, KIF12, PCDH15, PKDCC, POFUT3, RAB15, RAC2, RDX, RPL22, RUSC1, SAFB2, SFTPB, ST18, STOM, TNFRSF13C, TOP2A, TRAF2

Column: NIHMS1554664-supplement-Sup_DataSet_5.xlsx-GO_ADHD-Unnamed_135
Caption: top of the list by performing an incremental enrichment analysis (Methods, see Supplementary Data 4–**5**)  Supplementary Data 5 Gene ontologies of brain disorder risk genes based on cMAGMA
Genes (26): BRK1, CIDEB, CNOT6L, CTR9, DAB1, FREM2, GOLGA7, GSN, HIP1, HOXB3, JUNB, KIF13A, KNSTRN, NFIB, NPTN, PAK4, PKNOX1, RARA, RGS2, RHOT2, RNF112, ROR2, SHANK2, TGFBR2, THRB, TMBIM6

Column: NIHMS1554664-supplement-Sup_DataSet_5.xlsx-GO_ADHD-Unnamed_136
Caption: top of the list by performing an incremental enrichment analysis (Methods, see Supplementary Data 4–**5**)  Supplementary Data 5 Gene ontologies of brain disorder risk genes based on cMAGMA
Genes (25): ADAR, ADRB2, ARPP19, ASS1, CAMK2N1, CDKN2A, CLN6, FBXO45, GNAL, HOXB1, MGARP, MSGN1, NEUROD2, NOTCH1, NR6A1, PPP3CA, RAB2B, RB1, SLC30A2, SPRY1, TRIM22, WARS2, YME1L1, ZIC1, ZNF830

Column: NIHMS1554664-supplement-Sup_DataSet_5.xlsx-GO_ADHD-Unnamed_137
Caption: top of the list by performing an incremental enrichment analysis (Methods, see Supplementary Data 4–**5**)  Supplementary Data 5 Gene ontologies of brain disorder risk genes based on cMAGMA
Genes (25): BCL2L11, CNTNAP2, CTSV, CUL4A, EGLN3, GRK5, GSN, GTPBP3, LATS1, LRRTM1, MIS18BP1, MRPS15, MSX2, MYO7A, NHLH1, PITX2, POU4F2, RAB40B, RB1, SH2B2, STC1, TBC1D14, TCF7L2, TMED10, USP6NL

Column: NIHMS1554664-supplement-Sup_DataSet_5.xlsx-GO_ADHD-Unnamed_138
Caption: top of the list by performing an incremental enrichment analysis (Methods, see Supplementary Data 4–**5**)  Supplementary Data 5 Gene ontologies of brain disorder risk genes based on cMAGMA
Genes (25): A1CF, ATOH1, ATP13A2, CBFA2T3, CUL4A, DET1, GABRB1, GPN2, GRIN1, HHIP, HMGA2, KIF23, MICAL2, MTHFD1L, NCAM1, NSUN4, RARA, RIT2, RNPS1, SGO1, SLC25A27, SORL1, SYT9, TAL1, TUBG1

Column: NIHMS1554664-supplement-Sup_DataSet_5.xlsx-GO_ADHD-Unnamed_139
Caption: top of the list by performing an incremental enrichment analysis (Methods, see Supplementary Data 4–**5**)  Supplementary Data 5 Gene ontologies of brain disorder risk genes based on cMAGMA
Genes (25): ANGPTL8, APAF1, ARFIP2, BSN, CASP1, CCT5, DPH5, DPP3, ERBB4, FEZF2, HMGA2, IFT172, LIN28A, MAP1LC3B, MAU2, MSGN1, NCSTN, PML, PTH1R, PTPN22, RAB13, RGS19, SHH, WNT3A, ZBTB35

Column: NIHMS1554664-supplement-Sup_DataSet_5.xlsx-GO_ADHD-Unnamed_140
Caption: top of the list by performing an incremental enrichment analysis (Methods, see Supplementary Data 4–**5**)  Supplementary Data 5 Gene ontologies of brain disorder risk genes based on cMAGMA
Genes (24): APOE, ARNT2, ARRB2, CHMP2A, CYP1A1, DARS2, DYNC2LI1, FLVCR1, FZD4, GABPA, GRIK2, INPP5K, ITGB1, LRP4, NOS3, POU4F2, RAN, RDH10, RIT1, SAV1, TH, THBS1, TPCN2, WDR19

Column: NIHMS1554664-supplement-Sup_DataSet_5.xlsx-GO_ADHD-Unnamed_141
Caption: top of the list by performing an incremental enrichment analysis (Methods, see Supplementary Data 4–**5**)  Supplementary Data 5 Gene ontologies of brain disorder risk genes based on cMAGMA
Genes (23): ADAM10, APC, ARL8A, CDK5, CLTB, CTNNB1, EEFSEC, FBXO4, GRHL3, GSX2, KDM8, LATS1, MBD2, NMT2, RAB1A, RELA, RPS6KA1, SLC30A7, SNX9, SPTA1, TBX2, TP53, ZIC1

Column: NIHMS1554664-supplement-Sup_DataSet_5.xlsx-GO_ADHD-Unnamed_142
Caption: top of the list by performing an incremental enrichment analysis (Methods, see Supplementary Data 4–**5**)  Supplementary Data 5 Gene ontologies of brain disorder risk genes based on cMAGMA
Genes (24): ABR, ACTR2, ADRM1, AGAP2, BAG3, BAP1, CHMP1A, ERG, FASTKD2, FEZF2, HOXB2, IFIT5, IFT172, LANCL2, MYCN, OXTR, PHETA2, RBPJ, RHOB, RPL11, RPTOR, S100A9, TBX4, TMUB1

Column: NIHMS1554664-supplement-Sup_DataSet_5.xlsx-GO_ADHD-Unnamed_143
Caption: top of the list by performing an incremental enrichment analysis (Methods, see Supplementary Data 4–**5**)  Supplementary Data 5 Gene ontologies of brain disorder risk genes based on cMAGMA
Genes (24): AGO4, ATP5IF1, BCL10, BRD4, CC2D1B, CCR1, CLVS1, CREB3L1, CUZD1, EXT1, FBXL2, FOXC2, FOXO3, FYRD1, GUCY2D, HAUS8, HMGB2, LRPPRC, MAP2K1, NSMF, RALB, RNF2, USP37, VANGL2

Column: NIHMS1554664-supplement-Sup_DataSet_5.xlsx-GO_ADHD-Unnamed_144
Caption: top of the list by performing an incremental enrichment analysis (Methods, see Supplementary Data 4–**5**)  Supplementary Data 5 Gene ontologies of brain disorder risk genes based on cMAGMA
Genes (24): AKT1, APH1B, AUTS2, CASP3, EPHB3, ERAL1, F2RL2, GABPA, GLE1, HIP1R, IL13, KIF11, LIAS, MAPKAPK2, PRKACB, RABL2A, RAPSN, SAXO1, SNX18, SOX11, SPDYE1, TOP2A, TUT4, UBP1

Column: NIHMS1554664-supplement-Sup_DataSet_5.xlsx-GO_ADHD-Unnamed_145
Caption: top of the list by performing an incremental enrichment analysis (Methods, see Supplementary Data 4–**5**)  Supplementary Data 5 Gene ontologies of brain disorder risk genes based on cMAGMA
Genes (24): ANXA1, ARL3, CARM1, CITED2, CXXC1, DAP3, EIF2B2, ENPEP, F12, FZD2, GNAQ, GPR15, GRIK2, HOXA7, JUN, KCNC2, NEUROD1, NPM2, PLCB1, RAB5A, RAC1, RALB, VPS4A, ZFPM2

Column: NIHMS1554664-supplement-Sup_DataSet_5.xlsx-GO_ADHD-Unnamed_146
Caption: top of the list by performing an incremental enrichment analysis (Methods, see Supplementary Data 4–**5**)  Supplementary Data 5 Gene ontologies of brain disorder risk genes based on cMAGMA
Genes (24): ANKLE1, CCT8, CDK4, CHRM2, CSRNP3, CTDSP1, CXADR, FRZB, HTR3A, INHBA, KIF20B, KLF10, MRPS14, NUMB, PCSK6, PSME3, RAB25, RASA1, SFXN1, SLC23A1, SLC30A8, SLC8A1, SPOPL, TBR1

Column: NIHMS1554664-supplement-Sup_DataSet_5.xlsx-GO_ADHD-Unnamed_147
Caption: top of the list by performing an incremental enrichment analysis (Methods, see Supplementary Data 4–**5**)  Supplementary Data 5 Gene ontologies of brain disorder risk genes based on cMAGMA
Genes (24): AP2A2, ARL8B, ASXL1, BATF, CENPE, CNOT9, CPLANE2, FURIN, GATA2, GATA4, HSPD1, LARP1, MMUT, MSX1, MTRF1, PDZD8, PINK1, PPARG, RPS14, SAFB, SCN5A, STX3, TWIST1, ZC3H10

Column: NIHMS1554664-supplement-Sup_DataSet_5.xlsx-GO_ADHD-Unnamed_148
Caption: top of the list by performing an incremental enrichment analysis (Methods, see Supplementary Data 4–**5**)  Supplementary Data 5 Gene ontologies of brain disorder risk genes based on cMAGMA
Genes (24): APOA2, CASP9, CIB2, CLRN1, CNTN2, CRTC2, CTDSPL, ERG, ETF1, GNA12, HOXC11, KIF21A, NKD2, NMUR2, NOS3, PLAG1, PRRT2, PSRC1, RXFP1, SEC11A, SLC39A13, STX17, VPS33B, VPS37A

Column: NIHMS1554664-supplement-Sup_DataSet_5.xlsx-GO_ADHD-Unnamed_149
Caption: top of the list by performing an incremental enrichment analysis (Methods, see Supplementary Data 4–**5**)  Supplementary Data 5 Gene ontologies of brain disorder risk genes based on cMAGMA
Genes (24): ALDH1A3, CCAR2, CCNA2, CREB3L1, DRC2, GIMAP6, HESX1, HSPBP1, IL10, JAM3, KCNJ4, MX1, NDN, PAIP2, PPP1CA, PRKCB, RAB19, RPS6, SHPRH, SNAI1, SPIRE1, TAL1, TMED9, UQCRC2

Column: NIHMS1554664-supplement-Sup_DataSet_5.xlsx-GO_ADHD-Unnamed_150
Caption: top of the list by performing an incremental enrichment analysis (Methods, see Supplementary Data 4–**5**)  Supplementary Data 5 Gene ontologies of brain disorder risk genes based on cMAGMA
Genes (24): ADAM10, BBS4, CDCA8, CHRM1, EDEM1, EGFR, GCSH, GIMAP4, MORC3, MTG1, NFIA, NR5A1, OTOP1, PAXBP1, POU3F2, RAG1, RUNX2, SERP1, SFTPA2, SKP2, SMAD3, SOX1, SP3, TNFRSF14

Column: NIHMS1554664-supplement-Sup_DataSet_5.xlsx-GO_ADHD-Unnamed_151
Caption: top of the list by performing an incremental enrichment analysis (Methods, see Supplementary Data 4–**5**)  Supplementary Data 5 Gene ontologies of brain disorder risk genes based on cMAGMA
Genes (24): AGAP3, APC, ASB15, CIART, CRYAA, DHCR7, DRD1, FDX1, JSRP1, KIF11, KIFC3, LMO1, MACC1, MMAA, NGF, NIPBL, PLK2, PTK2B, REL, RHBDL3, SEMA4C, SLC18A3, SNF8, WNT1

Column: NIHMS1554664-supplement-Sup_DataSet_5.xlsx-GO_ADHD-Unnamed_152
Caption: top of the list by performing an incremental enrichment analysis (Methods, see Supplementary Data 4–**5**)  Supplementary Data 5 Gene ontologies of brain disorder risk genes based on cMAGMA
Genes (24): AFG3L2, ASB10, B2M, BMP4, BMPER, BTBD8, CDK4, CTBP1, DAG1, GUF1, ITGAV, KRAS, LETM1, LSS, NKX6-1, P2RY1, PAQR5, PRIM2, RHOT2, ROBO2, ROCK2, SAFB, SIX6, ZNF706

Column: NIHMS1554664-supplement-Sup_DataSet_5.xlsx-GO_ADHD-Unnamed_153
Caption: top of the list by performing an incremental enrichment analysis (Methods, see Supplementary Data 4–**5**)  Supplementary Data 5 Gene ontologies of brain disorder risk genes based on cMAGMA
Genes (24): ACP4, ADAR, ADCY3, BAP1, CD52, CHRNB1, COPS5, DRC4, EGFR, ESPL1, FOXO1, HEG1, MAP3K12, MYO6, NRG3, POU3F2, RRAS2, SHH, SOX9, TAL1, TIMM17A, TSC22D4, TUBA3E, VPS11

Column: NIHMS1554664-supplement-Sup_DataSet_5.xlsx-GO_ADHD-Unnamed_154
Caption: top of the list by performing an incremental enrichment analysis (Methods, see Supplementary Data 4–**5**)  Supplementary Data 5 Gene ontologies of brain disorder risk genes based on cMAGMA
Genes (24): ABTB3, AP2A1, ARL8B, CCR5, CDH2, CYP1B1, DVL3, EPB42, KHDRBS1, KIF2B, MAFF, MEPCE, NFIA, OSR2, P2RY1, PAX8, PRKACB, RIT2, RNF138, RNF168, RTN4RL1, SMAD2, USP37, WARS1

Column: NIHMS1554664-supplement-Sup_DataSet_5.xlsx-GO_ADHD-Unnamed_155
Caption: top of the list by performing an incremental enrichment analysis (Methods, see Supplementary Data 4–**5**)  Supplementary Data 5 Gene ontologies of brain disorder risk genes based on cMAGMA
Genes (24): ACTR2, ASGR2, AXL, CACUL1, CCDC40, CDKN2B, FZD6, GNAT2, GRIK1, HTR2B, IGF2R, INSIG2, IQGAP1, NKX6-1, PBX1, RPL21, RTN4RL2, SAR1B, SLC30A1, SOX11, SUSD4, UBQLN1, VPS28, WDR82

Column: NIHMS1554664-supplement-Sup_DataSet_5.xlsx-GO_ADHD-Unnamed_156
Caption: top of the list by performing an incremental enrichment analysis (Methods, see Supplementary Data 4–**5**)  Supplementary Data 5 Gene ontologies of brain disorder risk genes based on cMAGMA
Genes (24): AKIRIN2, ARF3, CCBE1, CCDC50, CDKN2A, CEP131, CITED2, CKAP2, CTHRC1, FADD, HEYL, ITGA5, KISS1, MED1, MRPS2, MYBL1, NETO2, PARN, PHETA1, RAB3C, SLIT1, SNAPIN, SYVN1, USP8

Column: NIHMS1554664-supplement-Sup_DataSet_5.xlsx-GO_ADHD-Unnamed_157
Caption: top of the list by performing an incremental enrichment analysis (Methods, see Supplementary Data 4–**5**)  Supplementary Data 5 Gene ontologies of brain disorder risk genes based on cMAGMA
Genes (24): FOXD2, FOXQ1, GBP5, GPHN, HCN4, IL7R, MARVELD3, MDM2, NFIA, NOG, PARP1, PLA2G1B, PLPP3, POLE3, RAD21, RASSF9, RERG, RPL5, SECISBP2, SETDB2, SOD1, TMC1, UBASH3B, VASP

Column: NIHMS1554664-supplement-Sup_DataSet_5.xlsx-GO_ADHD-Unnamed_158
Caption: top of the list by performing an incremental enrichment analysis (Methods, see Supplementary Data 4–**5**)  Supplementary Data 5 Gene ontologies of brain disorder risk genes based on cMAGMA
Genes (24): ACO1, APP, BRIP1, DNAJB2, FOXA2, GAP43, GNL2, H2AX, INPP5D, INPP5F, KSR1, NACC2, PEX19, PSEN2, PTX3, RAB6B, S1PR1, TARBP2, TBXT, TEAD1, TSHR, UCHL1, WNT7B, WRN

Column: NIHMS1554664-supplement-Sup_DataSet_5.xlsx-GO_ADHD-Unnamed_159
Caption: top of the list by performing an incremental enrichment analysis (Methods, see Supplementary Data 4–**5**)  Supplementary Data 5 Gene ontologies of brain disorder risk genes based on cMAGMA
Genes (24): AGAP2, CAMK2G, CIDEB, DENND1C, GJB2, LGALS9, LRRK2, MKKS, MSX1, MYO1F, NSD1, NUMA1, PLSCR1, PPP1CA, PRKCE, RB1, REN, RHOC, STK40, TBX20, TOB1, TSFM, USP25, ZC3H12A

Column: NIHMS1554664-supplement-Sup_DataSet_5.xlsx-GO_ADHD-Unnamed_160
Caption: top of the list by performing an incremental enrichment analysis (Methods, see Supplementary Data 4–**5**)  Supplementary Data 5 Gene ontologies of brain disorder risk genes based on cMAGMA
Genes (23): ADA, AGO2, CNOT12, DAG1, DENND1B, GDF5, ITGA2, KCNK3, KNL1, LIPT1, METTL21C, MTF1, NEUROD6, PEX14, RAC1, RAC3, RELN, RNF149, RNF169, RRAGA, SKAP1, TANK, TTC8

Column: NIHMS1554664-supplement-Sup_DataSet_5.xlsx-GO_ADHD-Unnamed_161
Caption: top of the list by performing an incremental enrichment analysis (Methods, see Supplementary Data 4–**5**)  Supplementary Data 5 Gene ontologies of brain disorder risk genes based on cMAGMA
Genes (24): ADAMTSL2, AHSP, AP1G2, BAG4, CCT3, CHMP4C, CLTC, DAB2IP, ESRRG, FASTKD3, FAT4, FBXO45, GNA14, HAUS2, HNF4G, HSPD1, KIF2C, LPAR3, NPAT, PRKCB, SIX1, SSTR1, STOX1, TUBB2A

Column: NIHMS1554664-supplement-Sup_DataSet_5.xlsx-GO_ADHD-Unnamed_162
Caption: top of the list by performing an incremental enrichment analysis (Methods, see Supplementary Data 4–**5**)  Supplementary Data 5 Gene ontologies of brain disorder risk genes based on cMAGMA
Genes (24): AARS2, ACTR2, ADCY10, ANP32B, ATM, BAIAP2, CTNNB1, CTSB, ESR2, GABRB3, GNAQ, HNRNPK, KLF13, MAN1A2, NF1, P2RY6, PYHIN1, RHBDD1, SMO, TCF4, TNFRSF14, TP53, TUBB2B, VPS16

Column: NIHMS1554664-supplement-Sup_DataSet_5.xlsx-GO_ADHD-Unnamed_163
Caption: top of the list by performing an incremental enrichment analysis (Methods, see Supplementary Data 4–**5**)  Supplementary Data 5 Gene ontologies of brain disorder risk genes based on cMAGMA
Genes (24): BCL2, BMPR2, CDH2, CORIN, DCHS1, EEF1A1, EEF1E1, HES5, HOXD3, ITGB1, KCTD12, KIF11, MAFG, MAPK4, MYC, NCOR1, OTX2, RAB30, RBPJ, SENP2, SKI, SNAPIN, UBAP1, VAMP2

Column: NIHMS1554664-supplement-Sup_DataSet_5.xlsx-GO_ADHD-Unnamed_164
Caption: top of the list by performing an incremental enrichment analysis (Methods, see Supplementary Data 4–**5**)  Supplementary Data 5 Gene ontologies of brain disorder risk genes based on cMAGMA
Genes (23): AARD, ADCYAP1, ASXL1, BMI1, CALB2, CHRM4, CNOT1, CUZD1, GRB7, HOXD9, IFI44L, IL33, LATS2, MX1, NKD2, NSD1, PINK1, PRKCD, RBPJ, SPAG16, SZT2, TFDP1, VCP

Column: NIHMS1554664-supplement-Sup_DataSet_5.xlsx-GO_ADHD-Unnamed_165
Caption: top of the list by performing an incremental enrichment analysis (Methods, see Supplementary Data 4–**5**)  Supplementary Data 5 Gene ontologies of brain disorder risk genes based on cMAGMA
Genes (23): ADCY5, AKT1, AOPEP, ARL3, ATXN1L, CHRM2, DYNC1LI1, E2F7, EIF4E, FOXI1, HOXC4, HOXD10, HR, NAA15, NDUFS2, NPC1, PIK3CD, PIWIL1, POU3F3, PPIB, RAB1A, RAB28, RIPK1

Column: NIHMS1554664-supplement-Sup_DataSet_5.xlsx-GO_ADHD-Unnamed_166
Caption: top of the list by performing an incremental enrichment analysis (Methods, see Supplementary Data 4–**5**)  Supplementary Data 5 Gene ontologies of brain disorder risk genes based on cMAGMA
Genes (23): ACP4, ADAM17, ADGRG1, AGAP1, ARL3, BCL2, CEBPA, DDN, FAM111A, GBX2, GSN, HOXD13, ING2, MIF4GD, MYH15, PAX9, RNF144B, SAA1, SOD1, TERT, UBE2Z, USP8, ZSCAN21

Column: NIHMS1554664-supplement-Sup_DataSet_5.xlsx-GO_ADHD-Unnamed_167
Caption: top of the list by performing an incremental enrichment analysis (Methods, see Supplementary Data 4–**5**)  Supplementary Data 5 Gene ontologies of brain disorder risk genes based on cMAGMA
Genes (22): ADGRB1, APP, AXL, BPGM, C1QTNF1, CACUL1, CBS, FGF5, FOXJ3, IMMP1L, MRAS, MTCH1, OLA1, PLXNA4, RBPJ, ROR2, RPL23, SOX14, SOX17, STRIP1, TMEM108, TWSG1

Column: NIHMS1554664-supplement-Sup_DataSet_5.xlsx-GO_ADHD-Unnamed_168
Caption: top of the list by performing an incremental enrichment analysis (Methods, see Supplementary Data 4–**5**)  Supplementary Data 5 Gene ontologies of brain disorder risk genes based on cMAGMA
Genes (21): AKT1, ARRB1, ATP1B1, CENPE, DDB1, DLL4, EIF5B, FOXI1, GRID1, PEX2, RANBP2, RORB, RRBP1, SEPTIN11, SERPING1, SHANK3, SIN3A, SIX2, SLC35G1, SP3, SQSTM1

Column: NIHMS1554664-supplement-Sup_DataSet_5.xlsx-GO_ADHD-Unnamed_169
Caption: top of the list by performing an incremental enrichment analysis (Methods, see Supplementary Data 4–**5**)  Supplementary Data 5 Gene ontologies of brain disorder risk genes based on cMAGMA
Genes (21): ADAMTS1, ALDH1A2, ASB16, ATG16L2, ATOH8, BRD3, CARM1, CASP1, GNG3, GPR4, JTB, MRPS26, NEDD1, RHOF, ROPN1L, SALL3, SERPINH1, SLC26A5, SLC8A1, STAT5B, SUGT1

Column: NIHMS1554664-supplement-Sup_DataSet_5.xlsx-GO_ADHD-Unnamed_170
Caption: top of the list by performing an incremental enrichment analysis (Methods, see Supplementary Data 4–**5**)  Supplementary Data 5 Gene ontologies of brain disorder risk genes based on cMAGMA
Genes (21): ADAM8, BCL2L10, CHRNA10, CNOT8, CYTL1, DACT1, DIRAS3, EBF2, GRIN2A, GRINA, HNRNPR, IL20RB, JMJD1C, JUNB, MYO10, RAB13, RAB20, RPSA, RXRG, SYCP3, UBXN1

Column: NIHMS1554664-supplement-Sup_DataSet_5.xlsx-GO_ADHD-Unnamed_171
Caption: top of the list by performing an incremental enrichment analysis (Methods, see Supplementary Data 4–**5**)  Supplementary Data 5 Gene ontologies of brain disorder risk genes based on cMAGMA
Genes (21): ATOH1, BBS7, CALR, CAST, COL5A1, EIF2S2, ETV5, GBP2, KCNK3, KCTD16, LSM11, NEUROD2, NR1I3, PARP1, PTPN2, RAB15, RB1, SLC20A2, SMC6, SYBU, TSC1

Column: NIHMS1554664-supplement-Sup_DataSet_5.xlsx-GO_ADHD-Unnamed_172
Caption: top of the list by performing an incremental enrichment analysis (Methods, see Supplementary Data 4–**5**)  Supplementary Data 5 Gene ontologies of brain disorder risk genes based on cMAGMA
Genes (21): AGO3, ANK2, BACH1, BBS4, BTRC, CEBPA, CHD7, EGF, FEZ1, GAPT, GATA2, GBP4, LAMA5, LGALS9, MMS19, PDE4B, PYHIN1, RORC, SEPTIN12, SP3, ZNF217
